Source: Rummagene, which extracts columns of genes from supplementary tables. Genes are given as human symbols even where the study used another organism, and not in the table's order.

Genes (6): MYLK3, CKS2, RAB21, KLHL30, SLC7A14, TM4SF1
Column: 12967_2025_Article_7007.nxml-Table_3-mRNA

Paper: PMC12403349
